Paper: PMC7409492
Gene lists read by software from the paper's tables and supplementary files (Rummagene). Names were converted to human gene symbols, whatever the organism studied; row order is not kept.

Column: 12872_2020_Article_1629.nxml--GENE_ID
Caption: control compared to exposed cells. In acute exposure, control cardiomyocytes beat 35 beats/min while **2**  A. Fold change in genes significantly down-regulated in both ECE and CSE exposed cardiomyocytes compared to control. B. Fold change in genes significantly upregulated in both ECE and CSE exposed cardiomyocytes compared to control. All genes were significant with p < 0.05Genes down-regulated in both ECE and CSEABCC9ATRNL1CAV3KCNIP2LIN28AMYLKNFKB2NPPAPHF2SGCDSLC2A4SMAD2TNNI3TNNT2ZNF704Genes upregulated in both ECE and CSENPPBPABPC1LPER3TMEM43WEE1
Genes (20): ABCC9, ATRNL1, CAV3, KCNIP2, LIN28A, MYLK, NFKB2, NPPA, NPPB, PABPC1L, PER3, PHF2, SGCD, SLC2A4, SMAD2, TMEM43, TNNI3, TNNT2, WEE1, ZNF704
